Paper: PMC5434307
Gene lists read by software from the paper's tables and supplementary files (Rummagene). Names were converted to human gene symbols, whatever the organism studied; row order is not kept.

Column: IJI2017-8391230.nxml--TLRs
Caption: A list of potential endogenous ligands and their respective TLRs can be found in **Table 1**  TLRs involved in autoimmune disease with the ligands causing the immune reaction. (EDN: eosinophil-derived neurotoxin; Hsp: heat shock protein; HMGB1: high-mobility group box 1 protein.)TLR2TLR3TLR4TLR7TLR8TLR9
Genes (6): TLR4, TLR2, TLR7, TLR9, TLR3, TLR8
